Paper: PMC4496359
Gene lists read by software from the paper's tables and supplementary files (Rummagene). Names were converted to human gene symbols, whatever the organism studied; row order is not kept.

Column: oncotarget-06-10335-s001.pdf-0-STK33
Caption: dependent decrease in OD570 following treatment with sanguinarine, indicating a decrease in cellular proliferation/metabolism (**Supplementary Figure 1A and 1B**)
Genes (14): KCNS2, PDLIM4, IL33, FHIP1B, GPS1, CUL5, GAPDH, ZCCHC14, DIP2C, DUSP4, UACA, HSPA1L, AP3B1, PCNA

Column: oncotarget-06-10335.pdf-4-HSPA1A
Genes (33): DARS1, NAPRT, PDLIM4, FHIP1B, NSRP1, MAN1A2, FBLL1, COG3, FNDC1, GRIK5, ZCCHC14, GARIN3, NFXL1, APLF, DOCK5, USP16, CUL5, HIVEP3, STK33, DUSP4, UACA, IL33, AP3B1, SLC9C2, FZD4, NSL1, HSPA1L, ITPRID2, KCNS2, DIP2C, TBC1D12, GPS1, SMTN
